Paper: PMC6535502
Source: Rummagene, which extracts columns of genes from supplementary tables. Genes are given as human symbols even where the study used another organism, and not in the table's order.

Column: jjz002_suppl_supplementary_table-1.xlsx-Sheet1-Gene_Symbol
Caption: healthy group comparison. The complete list for differentially expressed transcripts can be found at **Supplementary Table 1**  Click here for additional data file
Genes (494): SULT1B1, CXCL1, MPP7, DUOX2, CYP4F12, CLIC6, CDX1, CWH43, SLC51B, BMP5, EPHA3, PPP2R3A, CNPPD1, LYPD8, ADARB1, PADI2, PROM2, GCNT2, CKMT1B, SLC4A4, PLXNA2, MAGI1, RGS2, VNN1, PDZK1IP1, TST, MMP3, CXCR1, GBA3, KLHL5, NEK3, ANKH, LCN2, SEMA5A, ARHGAP44, IGFBP5, CRACD, ACVR1B, SLC7A11, CREB5, CDH3, USP2, MYOCD, SCN9A, GATA6, CHI3L1, PFKFB3, FCGBP, MAOA, LPCAT1, CPNE2, HOXA6, SH3RF2, GLB1L2, CPT2, CSRP2, CATSPERB, EDN3, ACADM, GREM1, ADGRF1, TCEA3, BEST4, DNAI4, ADH6, PCDH17, PTGR1, GPR160, ANXA3, ADH1A, DEPTOR, NIPAL1, ARHGEF37, ADIRF, AKAP19, OSBPL1A, SLC19A3, SLC3A1, CR1, DXO, ZG16B, CYP2B6, PCK2, P2RY1, RBPMS, PXMP2, KYNU, TMEM171, AGFG2, ACAT1, TIMP1, DDC, FZD5, TFF1, WSCD1, CCL18, IGSF3, PLEKHA6, ICAM1, CNTFR, BSG, CAMK1D, FCGR3A, S100A8, ABCG2, DTX4, FCGR3B, ELOVL5, IL1B, LGALS9, TRIB2, SPINT1, GUCA2B, PKIB, MAGI3, SLC16A1, HEPACAM2, GAREM1, POU2AF2, HOXA13, CDX2, PLCD3, CAPN5, RETNLB, ABO, TUBAL3, IL13RA2, PER3, G0S2, MME, TMT1B, NCOA4, SLC6A9, ERBB3, HOXA7, S100A9, GALNT12, FGFR2, ACSF2, HMGCS2, ITGA5, ZNF704, SLC27A4, SIPA1L3, FMN1, CAMK2N1, TMEM72, PPARGC1A, PAQR5, ALDH1L2, MIER3, RAPGEFL1, ESRP1, BMX, SNX30, PI15, NXPE4, APOBEC3A_B, SGIP1, ENTPD5, CLYBL, GUCA2A, SLC35D2, PLCD1, RGS5, EPB41L3, FXYD3, HADH, GRHL2, PGAP4, CS, GPD1L, LLGL2, PLA2G12B, YBX2, HSD11B2, CNNM4, SH3RF1, IFI16, NXPE2, LDHD, SMARCA1, ABAT, ANKRD40CL, SGK2, FGF2, BCL2A1, SLC26A2, ACAA2, SESN2, TSHZ1, ABCC3, SLC28A3, IL17RB, PBLD, SLC6A20, SPMIP4, CYP27A1, ST14, LRRK2, GXYLT2, CHP2, PTAFR, S1PR3, HNF4A, PPP1R1B, MARVELD2, STEAP3, EHHADH, HSD3B2, NR1H4, AGPAT4, DEFB4A, CA1, FERMT2, MZB1, FCGR2B, SPIB, BMP3, PITPNC1, PRXL2A, PI3, CLDN1, KCNJ15, CLCN2, TDP2, CA2, COL4A4, PRR5L, SNX10, KDELR3, A1CF, BEST2, FBXL14, OTC, SIPA1L2, BACE2, ZMIZ1, MYO5B, SACK1B, GSTM4, LGALS4, TRABD2A, GRAMD2B, SCIN, TUSC3, AKAP5, MMP10, ADCY6, ELAPOR2, PECAM1, MYO1A, PLCB4, FPR2, RAB11FIP1, OSMR, ADGRL2, NXPE1, MOCS1, MARCKS, PDE4B, CLDN23, VDR, MAPRE3, SERINC2, C1orf210, ATP1A1, WASL, MMP1, LYVE1, ECHS1, SEMA4G, GPX8, GNG12, ETHE1, MOGAT2, HYCC1, EDNRA, PHLPP1, ADAM9, HNRNPDL, CHP1, ASAP2, VNN2, PFKFB2, GIPC2, HPGDS, TRHDE, KCNK5, FAM117B, AQP9, EPB41L5, ANXA1, CRYL1, KLK1, OTOP2, S100A14, WASHC2C, EPHX2, SLC51A, PHGR1, HRCT1, NEURL1, PEX26, RETSAT, VSIG1, SLITRK6, CDKN2B, ZBTB7C, STK38, RMDN2, ENDOD1, NRARP, MMRN1, CNNM2, ZSWIM5, CD55, MYH10, EPB41L1, FCGRT, NHERF1, HOXA5, JUP, PLD1, PHYH, AKR1B10, GDPD2, SLCO1B3, CLEC4E, RHOU, DEFB4B, MYO1D, SLC9A2, B4GALNT2, SLC9A3, CXCL8, ANK3, PHLPP2, CA7, ACOX1, STAP2, PPARG, MCOLN2, OVOL1, BCAT2, CTDSPL, SELE, ADH1C, ISX, SCUBE2, SLC44A3, TRPM4, REPS2, MMAA, NIBAN1, BRPF3, EXPH5, AUH, OCRL, HNF4G, MXI1, SLC22A23, ZCCHC14, S100A12, GNA11, FABP1, FAM234A, HNF1B, PGM1, ELF4, PGAP3, MYORG, SLC25A23, SLC36A4, IQGAP2, CCN4, CROT, ACADS, MARVELD3, AMN, SUCLG1, ABCD3, OAF, CDHR1, SRD5A3, ABR, PCK1, DHRS11, TMEM236, PRAP1, VSTM2A, ZG16, IHH, PLA2R1, UQCRC1, PRR15, CMBL, ELL2, UGT2A3, RIPOR2, MATN2, UQCRFS1, APOBEC3B, TCN1, PLN, CLDN3, RPS6KA6, GRAMD1C, SLC2A3, BAG2, SRI, BMAL2, PTPRF, SELL, CDH17, TNIP3, KLF5, FMO4, TMCC3, PARP8, DUSP4, TINAG, LRRC26, FHIP1A, MMP7, MAVS, CASP7, SLC22A5, TMT1A, RGMB, CAT, BTBD3, IRAK3, NDRG2, MPST, PAPSS2, AIFM3, MLXIP, TRPM6, CXCL2, CYP2J2, ABCA12, CKMT1A, MAST2, HGD, SATB2, CEP70, TNIK, PRDX4, CES2, VSIG10, ADM, SERPINA3, SLC39A5, CALHM5, ATP9A, EYA2, CTSK, LRRC1, CIB2, AKAP1, ACSS2, ANKS4B, GGT6, STRIP2, PIGZ, CLUH, TNC, REG4, CRAT, CITED2, SLC38A4, ERBB2, SLC6A14, UGT1A1, FABP2, CLMP, TP53INP2, SMIM14, CNTN3, ACVR1C, GUCY1B1, CGN, EBF1, ATP23, XPNPEP2, PCCA, GRM8, MEP1B, DNMBP, CDHR5, ADGRA3, PLCE1, AGMO

Column: jjz002_suppl_supplementary_table-2.docx-0-Gene_Symbol
Caption: These genes were mainly reported to be linked with metabolic and drug metabolism pathways [**Supplementary Table 2**]  Click here for additional data file
Genes (19): GUCA2B, OTOP2, DUOX2, TFF1, SLC9A3, CXCL1, GREM1, LCN2, HMGCS2, MMP1, SLC6A14, ADH1C, TNIP3, MEP1B, B4GALNT2, PI3, LYPD8, VNN1, UGT2A3
